Source: Rummagene, which extracts columns of genes from supplementary tables. Genes are given as human symbols even where the study used another organism, and not in the table's order.

Genes (16): ANXA5 CD63 CD81 CHIA COX5B FABP1 GSTM1 HSD3B7 ICAM1 MGST1 MOG NCAM1 SFTPB SLC12A1 SLC1A3 SLC22A2
Column: v1.xml-Table_1-Marker

Paper: PMC7771629
